Paper: PMC11098737 (part 1 of 2)
Gene lists read by software from the paper's tables and supplementary files (Rummagene). Names were converted to human gene symbols, whatever the organism studied; row order is not kept.

Column: 41556_2024_1403_MOESM3_ESM.xlsx-Suppl_Table_1-Unnamed_1
Genes (439): ELN RGS6 ANXA1 ZNF710 HAS2 DAPP1 PRKG1 RAB37 IL18R1 FREM1 PPM1L STX3 CGNL1 MMD RGS10 DKK1 IL33 NEMP2 BICD1 C1orf115 GP9 DEPTOR DEPP1 RGS18 GJB3 ACSM1 RASSF8 RHAG HSPG2 LYZ GNPTAB PPT2 MPP7 FDXACB1 DAB1 MAP3K5 TRAM2 ARHGEF1 CXCR4 RAVER2 STAT3 ACSM3 COG2 SETBP1 BST2 CSGALNACT1 CARTPT HLF NUP98 KCNK17 P2RY1 MAP3K6 KCNJ2 DPY19L2 TRAF3 JAML TNFSF10 PRMT2IP ZNF460 TGM2 ASPHD2 RNF40 ABLIM1 GPR176 RESF1 ZNF641 ALOX12 LTBP4 COL25A1 SERINC5 GRM8 RNF10 CLEC3B STXBP2 EDN1 COL23A1 CAMK1D BTK ADGRG6 SYTL2 CBLN2 CPQ URB2 SHISA5 OCLN GLIPR1L2 TRIM62 SULF1 BMPER SLC16A4 LMCD1 RNF26 TACR1 ITGB3 ZEB2 ALOX5 P2RX1 GRK6 PCDH1 TAPBP LAMB2 ANGPT1 MYO1F PIK3C2A BTG2 ARGLU1 PTPRC ATP7A GSN SPNS2 THBS1 ANKRD33B ARHGAP5 SCARF2 NCKAP1 NCOA7 AGAP2 DGKA TIGD6 ATP8B2 PRDM16 PROCR SLC52A2 PRSS23 AMHR2 PKP2 SEPTIN4 LRRC36 VSIG10 MYORG CLEC14A SPEF2 RAB15 PALMD LRATD2 SLITRK4 CYP2C8 PDLIM1 EVA1C BTN2A2 ARHGDIB BTBD3 MAP4K3 GATA6 CCDC169 DLL4 SUSD4 NXF3 LPCAT2 CLDN15 CORO1A BEX1 F2R AKAP19 NPFFR2 SORBS2 MFAP3 COQ8A GFOD1 TSPAN7 SLC1A3 PPP1R3C KIF13B ABHD4 PLAGL1 PPBP DACH2 CCSER2 MECOM TC2N PRRT1 P3H3 PTGS2 CRYBG1 SEMA5A CA8 NPAS2 ITGA2B ATP2A3 XPOT AQP1 ATP6V0A2 IRF6 ENPP4 COLEC12 NHLH2 ZNF266 CDYL2 ANKRD6 ME3 HRH1 FES FLT1 RELCH CIMAP1B FN1 THSD7B PLEK GUCY1A1 SOX6 SMTNL2 JAM2 SNX32 SYNJ2 IFIT2 ELMO1 TNFRSF11A SLC44A2 SLC35F2 CNNM4 SYT14 PTGS1 IL11RA MIXL1 ZNF225 ULK3 TMEM64 GCA VCL PSAP LCP2 SLC1A4 ORAI1 MCAM GFI1 DRAM1 KLHDC3 LIFR BGN SORT1 ITGA5 FRAS1 SPI1 HEY2 NKX2-3 LYPD6B CFAP210 VSIR MYB SMAD6 GIT1 SLIT3 IFIH1 ADAM9 RASSF5 FFAR2 PTPN6 TMEM115 HOOK1 TTC29 SLC30A3 CCDC3 ASH2L SLC45A4 WASHC2C SIGLEC10 LRP12 WNT5B GALNT10 CROT KRI1 PLCH1 GALC SLC7A7 LEPR CYP3A5 RNF185 CEMIP2 RAB27B PRNP CNTN4 ADCK2 ANXA3 C9orf72 GPR37 ZDHHC2 TTPAL COG6 TFPI SV2C SLC22A15 GJA5 TM7SF2 FMNL1 MMP16 TOM1L1 TMEFF2 VEGFC ZNF782 TM4SF1 SYNGR2 EMP1 PRKCD CSF1R ENTREP1 GAL3ST3 RIPK1 C1orf162 MPZL2 GCNT2 GJA4 RFNG SLC19A3 CD74 MMRN2 DDIT4L FCHO1 MEDAG UNC5B GPRIN3 COL21A1 GATA3 PDXDC1 PSMB8 P3H1 RASSF4 FAM43A NECTIN2 CCN2 ELMO2 CD44 FCGR2B CLCN4 ATP6AP1 MMP28 IRF2BP2 CSPP1 PLCB2 SLC25A43 MPPED2 TCIRG1 IL17D GBA2 SLC46A3 ST3GAL4 PLA2G4A PIP4K2C PIGN ZFYVE1 RFTN1 GBP4 FAM124B TMEM47 PAPSS2 HMCN2 SYNPO TNFRSF21 POMGNT1 NEXN ACER2 FURIN C7 MDGA2 AGTR2 COL6A2 PDE8B ZNF697 HGH1 TNFRSF1B RAMP1 SLC16A1 JAG1 SEC24C NFE2L3 SPARC LIN9 ZNF600 ABCC4 CXXC5 N4BP2L1 SMAD7 SLA LIPH RPS6KA1 TNFSF13B EPAS1 SH2D4A CHPF2 PSTPIP2 B3GNT2 PLXDC2 PARD6A TAGLN2 SRGN SIDT1 C1QTNF6 GPRC5B IGFBP3 ITGAV SPIN4 MYD88 MYO3A PLCG2 PCTP MATCAP2 ISYNA1 CD24 PRKCQ CLEC1B CDH18 MMP9 BMX ALDH1A1 CASS4 AP1G2 SLC44A5 GALNT18 KCNH7 PPP1R3B PECAM1 TMEM100 SERPINB6 PREX2 TMEM63A FERMT3 MANBA MMRN1 WBP1L BMP6 WNT11 FAM234A COBLL1 LTA ACVR1 EPB41 FYB1 FZD6 EFNB2 NTNG1 NFIA METTL25B ZGLP1 PLD3 NNT CRLF3 SLC16A2 SELP CFH GIPC2

Column: 41556_2024_1403_MOESM3_ESM.xlsx-Suppl_Table_1-Unnamed_6
Genes (344): STEAP1B SVIP CA12 GABRR1 CFAP43 PLEKHF1 KCNMA1 JPT1 SPC25 MAP2K6 EBF3 AUNIP ARL4D AKNA UBE2E2 DSCC1 FGGY SLC2A12 MADCAM1 UBE2C IFT56 ST8SIA1 TIPE3 KIF20A GIMAP5 SMAGP STMN1 E2F7 PLAAT1 ADAM19 FNDC5 STOX2 ZSCAN10 ATP6V1G2 NOSTRIN FMNL2 NEFM PIH1D2 SLC7A3 COL13A1 DOCK8 PROX1 EME1 FAM167B SGK1 SYT6 ARK2C TTLL7 IGDCC4 STAB2 SKA2 OLFML3 BCHE DPCD MDGA1 SH3RF3 ZBTB25 SYNGR4 SMOC1 GARIN1B SYT1 SELENOP AKR1C1 MRPL40 RARRES2 GADD45G DRC10 MGST3 PCDH17 S100A6 RFC4 CCNA2 FAT1 RGCC NUDT6 COL3A1 SEMA4D ERLIN2 HROB PINLYP TCFL5 MOXD1 KIAA0825 COLEC10 CMKLR2 UPP1 TNMD FBXO5 RASD1 INTU CDPF1 USP45 TMEM88 TAC3 COL1A1 IGSF5 MIX23 PTCHD1 IL1R2 C11orf96 ENOX1 QRFPR LXN INAFM1 ATF3 DTYMK CAMK2N1 SPC24 BEND5 AURKB RHOH CDKL1 KIF2C HOXD1 TKTL1 TICRR RAD51AP1 ARHGEF15 ING2 HOXD8 EPC1 MYOM2 ATAD5 AGAP1 EFNA5 TLR4 NOX3 MRPS6 ITGA3 PIEZO2 CHRM3 SEMA3A SPMIP5 REEP1 RPP30 APOC1 DPF3 ASGR1 ZSCAN20 ASIC2 DDR2 CCND1 NAV3 EDN3 GPRASP1 CRELD2 GNA14 IGFBP7 ACP5 KIAA1328 THRB CLVS1 SCG5 GYPC CCL23 PAX8 CEP55 TWIST2 MTIF3 CENPI TFF3 SEPTIN6 PRCD CCNB1 ADAP2 PRKCZ BCL2 ANKRD35 MDK GGH NRP2 SNCG FANCB GTSE1 NUP35 NKAIN1 ARMC12 CORO2A CPB1 CENPW MRAS WFS1 ZNF519 CDC25C DNASE1L3 ANLN LRRC70 NET1 NTS EVA1A LEF1 HOXA5 TUBA1B SLCO4C1 ALOX5AP CSRP2 ASPM KPNA2 CHST11 MYO7A BRCA1 GPR83 H4C11 LHX6 DNAJC9 WNT8A THG1L LUM OSCP1 S100A10 RAB39B CLSPN OIT3 ITGA8 RAP2A TRAF3IP2 OIP5 KLHL18 SEMA3D SH3PXD2B GAP43 TRIP13 MYF6 OAS1 TMEM273 MAF CKS1B PDE2A FLRT3 LGALS7B TMSB15A CDC7 MICAL2 CAPG CENPN NR2F6 ATL1 CNN1 CIT HOXD3 MXRA5 CCDC7 DMRTA1 SLC2A9 FSIP1 CDCA3 S100P C1orf21 ALDH1A2 PIK3R6 KIF11 COTL1 POLE2 ASF1B GAS2L3 NOS2 HOXA2 CD200 STX4 ADD2 AMBRA1 QTGAL HMGN4 PKNOX2 BICRAL MEOX2 KNSTRN MRPL14 CD38 PMP22 SPAG5 ITIH3 LRRN3 KRT8 CIART L1TD1 SCUBE1 ABLIM3 RBP1 TMEM200A RNFT2 NFASC HMGB3 EYA1 MAD2L1 AKAP12 GFPT2 RIBC2 ARHGEF28 KLK6 TYMS VTN PRC1 KATNAL1 TSHZ2 APOLD1 S100A4 METRNL RAET1G PLK4 KCNE5 IGSF1 GPC3 LRCOL1 FLRT2 CRYBB1 RBP5 PCOLCE MXD3 MRPL58 FABP3 PCLAF PPP2R2C PLAAT3 HIVEP3 STXBP6 ODF2L COXFA4L2 MRC1 TLL2 TK1 FRZB CTSH DYNLT2B NUF2 DPYSL3 BLNK DDIT3 CRYZ UBE2T ZNF611 TM4SF18 SHISA6 PDLIM3 CETP SCARA3 LRRC43 CFDP1 NR2F2 H2BC9 DIXDC1 MLLT11 MME KNL1

Column: 41556_2024_1403_MOESM3_ESM.xlsx-Suppl_Table_6-Unnamed_1
Genes (103): GPRC5B TNFSF13B MFAP3 PECAM1 TMEM63A CNNM4 SLC44A5 JAM2 UNC5B SLC52A2 ATP6V0A2 SCARF2 SELP IL18R1 SERINC5 SLC19A3 NTNG1 CDH18 P2RX1 AQP1 AMHR2 CD24 IL11RA SIDT1 P2RY1 LRP12 SORT1 SIGLEC10 EVA1C TACR1 SLC16A4 ITGA2B GRM8 DLL4 FURIN PCDH1 SLC1A3 JAG1 FCGR2B SLC16A1 FZD6 AGTR2 ENPP4 ADAM9 ACVR1 TNFRSF21 THSD7B F2R PRNP CLEC1B GPR176 GJA4 NPFFR2 CNTN4 CSF1R CD44 VSIG10 ABCC4 TM4SF1 TNFRSF11A BTN2A2 TNFRSF1B CXCR4 CD74 FFAR2 PROCR PTPRC ITGAV EMP1 FRAS1 SLC1A4 TFPI TCIRG1 SLC46A3 SLC44A2 SLC22A15 TSPAN7 MMP16 MCAM GJB3 CLDN15 TMEFF2 MPZL2 HRH1 ITGA5 BST2 MDGA2 ITGB3 CLEC14A LYPD6B SV2C RHAG SLC45A4 SPNS2 EFNB2 GPR37 LIFR FLT1 SEMA5A LEPR SUSD4 SLITRK4 PLXDC2

Column: 41556_2024_1403_MOESM3_ESM.xlsx-Suppl_Table_6-Unnamed_6
Genes (44): ADAM19 SLC2A12 DDR2 FLRT3 GPC3 CHRM3 CD38 ASGR1 FNDC5 IGSF1 PIEZO2 FAT1 PCDH17 STAB2 TM4SF18 SEMA4D NFASC EFNA5 SLC7A3 NRP2 CD200 ITGA3 SHISA6 FLRT2 IGDCC4 CMKLR2 PTCHD1 GABRR1 SLCO4C1 LRRN3 QRFPR CA12 RAET1G MME IGSF5 GYPC GPR83 SLC2A9 MRC1 ITGA8 MDGA1 IL1R2 NKAIN1 TLR4

Column: 41556_2024_1403_MOESM3_ESM.xlsx-Suppl_Table_7-Unnamed_1
Genes (1576): KIAA0513 TMEM181 VSIR HOXA11 SH2D3C MFSD8 RTKN CLPTM1 VGLL4 AGA CTNNB1 LDB2 ATP11C SCARF1 TRAF3IP2 AK1 SERINC2 YIPF3 SSH1 HID1 PGAP4 ZNF677 SF3B4 HSD11B2 WDR1 RBM22 PLK2 ZNF85 VOPP1 NRAS PIEZO2 CLDN7 DUSP22 STK32C TEX264 DHRS3 IMPA1 PCDHGA10 SPCS3 CORO1B TOLLIP RMND5B YWHAE SELENOT LY96 GAB1 MAP4K4 TRIM46 PKD1L1 WSB2 SAMD12 RTL8B RAB11A EML2 SERINC5 RAB1B UBE2E1 CPNE2 MINK1 LRP10 COX6C CPXM2 RAB29 FGD5 GET1 DGKH HEXA EEF2 MOCS2 CCDC112 GABRR2 CCL23 ITGA9 ANXA6 SIPA1L2 RGS3 DNASE1L1 TJP1 EPGN HSPG2 TMTC3 ATXN1 RFX8 HEBP2 CPT1A GNG7 DBNDD1 PHF11 RETSAT PIK3R3 GABARAPL1 SLC35G2 HTN1 FADS2 GNA15 FES ATG9B HPCAL1 INF2 CREG2 PDGFD CYB5R1 KRT80 ABLIM3 PROKR1 ZNF688 IDO1 MAST4 PLVAP CLIC4 UBASH3B FRY PPM1L B4GALT5 PON2 MINDY2 CLEC14A THY1 MTHFD2L MIEN1 SLC35E4 STAP2 RELL1 SFT2D1 TBC1D9 NHLRC1 ARPP19 SHANK3 RP1 ACTG1 BNC1 ECE1 ERH TM2D2 DYSF NKIRAS2 IGFBP1 CASKIN2 ULBP3 ARGLU1 HPGD FJX1 RAPH1 PRCP DPP3 YWHAZ TNFRSF1B JPH1 CYB5D2 EFNA4 SAYSD1 STK10 CAV1 FGF12 UBLCP1 AHR MYADM KANK3 TM4SF18 TMEM171 RNF2 NTAN1 CORO6 CSF2RB PTGR3 TRIM16 M1AP LEMD2 RABEP2 REEP5 ASAP2 ARAP3 DYNC1I2 CETP XIAP GPRIN3 SERTAD1 GIMAP4 HAGH LXN PDZD2 HLX SLC38A7 CNOT8 GNA14 PCDHB15 SMIM29 FKBP10 PODXL DCLK2 POMP GBA1 TSPAN11 HEY1 SIGLEC15 SPTBN1 CARD8 PEDS1 CISD3 THAP1 MS4A2 DISP3 FBXL12 NPM3 A2M TTC38 CAV2 ACTR10 ZYX TTC9 MMRN2 ST8SIA4 HOMER3 TRPM4 ITGA2 GNAI1 CD151 AP1S2 COMMD2 TNFRSF11A DOCK6 TRIB3 ADAM10 SPRYD3 BMPR2 POPDC1 CNN3 TPM4 MARCHF5 SFXN3 RSU1 RAPGEF2 NAP1L2 ADAMTS7 ORMDL3 TSPAN15 RAP1B CPM TACC1 NID1 PRDM16 MOGS SLC44A2 GAP43 AKTIP ACP2 SGCB ARPC2 GALNTL6 SEC14L1 SOX11 ARHGEF7 GTSF1 DENND2B VEGFC SLC27A1 IFFO1 ASTN1 ITGB5 SHISA5 CTNNBIP1 ANXA2R PPP5C LPCAT2 CAMKK1 GSTO1 DEGS1 ATP6V0E1 PCDHGB6 MDFI CASP7 RAB5C PFKP ABCA4 ATXN1L FAM229B CALHM5 SAMD14 LAPTM4B PKIG CHADL ENG RAB3D MADCAM1 SHE ZNF428 MAP1LC3A PHF5A ADAMTS4 VAV3 PCDHGA2 LBH B4GALT3 TCEAL1 IRF2 SYPL1 SAMD8 MUS81 STAM2 CEACAM1 PLEC ITPKB FUT9 CD300LG BTBD3 NHSL1 DOCK9 CMKLR2 RFK BLCAP RRAGA FLT4 VAMP3 BAALC GJA4 ADGRE5 CRIP2 PTBP3 CCNY RAB7A FMNL3 SH3KBP1 PKN1 PIK3CG TMEM87A EOGT TSPAN4 LYPLA2 SNRK CYP20A1 SCYL2 CTTNBP2 LRRC4 RHOA FBXO25 FAM241A MYLIP HDAC7 TECPR1 TGFB1I1 CPT1C GRAMD1A CDH5 CARHSP1 LRRC8C SCGB3A1 DENND6B ALDH9A1 SH3TC2 RTCA IVNS1ABP MEGF8 TPPP3 CCZ1 PTP4A3 UBE2D2 H1-0 IGSF8 AXIN2 STRN4 MYL12A PDE8A ARHGEF26 DSTN ADGRF5 HDAC11 MAP2K1 SH3BP5 NDFIP2 RNF11 PPM1E UTP3 LCLAT1 PRSS23 SERPINH1 ARSF DUSP3 CPTP ITM2B COL4A1 SUMF1 KCNE3 VSIG2 GCM1 RIN2 TCF7L1 NDRG3 NOTCH4 COLGALT1 RASAL2 SCRN1 CNIH4 LONP2 PLPP2 TFPT GNG10 BHLHE40 SLMAP BOK PHLDA2 ETV3 TMC1 NPTN RPS6KA2 CD200 KCNJ2 FLT1 LRRC70 WASF2 APP THBD FCGRT TMEM100 GYG1 LIMCH1 RHOC SYT9 FAM107B MAFB GJB3 CERS2 EFCAB14 TMEM178A PLAU LIX1L PIK3C2B AKAP13 RGS19 CIMIP5 SEC14L6 ADGRL4 APLN RNF19A CARD19 DESI1 BCL10 SH3PXD2A HTRA1 CTTNBP2NL KCNN3 SLC12A2 HS1BP3 C6orf58 DYNLT3 C12orf57 CDC27 RWDD4 BPGM WDR7 GARRE1 TRAF4 EXT2 KATNAL1 DRC11 TRIQK SBK3 NUAK1 GRN HDAC1 SNX30 KLHL1 MLLT11 KIF17 CCSER2 LIMS1 SPRY4 THEM6 ENTPD1 MT-CO1 SHROOM4 MAMLD1 ITPR3 RGL1 FANCE SRP14 HRAS CDYL2 SDHC CAVIN1 SASH1 KIF26A CYB5B SDCBP2 AKT3 CD93 SHB SLC35C1 TNFRSF10A PRKAG2 SLC18A1 KLHDC8A ORAI2 LAMC1 OSMR CD40 NETO2 POU2F2 MCOLN1 REPIN1 COL15A1 N4BP3 CCL8 BBOX1 REEP3 ABCA10 KMT5A HECA ANXA2 ATP6V1D HNRNPK KLHL5 MICOS10 PRKD2 ACTN4 TRAPPC3 NALF1 YPEL1 ATL1 NAPA TSG101 SNCG PCDHA6 UBE2F AGAP3 FAM171B TCP11L2 MED19 EHD4 SH3TC1 ACOT7 RAC1 CCDC74A RNFT2 WWTR1 ARHGEF15 ZNF71 GLTP PALM2AKAP2 GPR3 ALYREF PPEF2 CD9 SLC35F2 SEPTIN9 HECW2 GJA5 KBTBD4 PBX2 CYP26B1 MVD ITFG1 TAX1BP3 ARRDC1 FAM174A ATP5F1E TIE1 TAPBPL WSCD1 MAP3K11 ATP5MK CAP1 POFUT4 GNAI3 TUBA1A MICU1 FAM78A ACYP2 SLC45A4 TMEM121B CRTAM SLC25A16 SPTLC2 DENND3 TP53I11 PALLD SSBP2 ABCG2 STARD3NL TSPAN7 FOXO1 PES1 ATP6V1H GSN NECAP2 TBC1D8 NOS3 EXOC3L1 IL17RA SIPA1 PDE6G DNAAF9 VIM C1orf216 EGLN3 RRAGC PDE6D PALD1 VASH1 TRMT10A RGS20 SLC35F6 PROCR CCNYL1 AP2S1 CLEC2B DYNLT1 CSNK1D BCAP29 ARHGAP18 GARIN1B SMPDL3A CACNB3 MAPK3 ACTR1B DAB2IP CHSY3 PTPRM FBXL7 ACP5 SOX7 ATP6V0D1 SMTN TMEM39B IL16 CARD10 DENND11 ZNF341 GDI1 STOML1 NFIB NPC2 RALB PTPRB DAD1 RTL8A MAP1S MMP15 NDN ZNF25 MTPN ESAM DIPK1B MYLK2 STEAP1 RFTN2 PXN DAPK3 TUBB3 YES1 INSR PGLS DGKZ EVA1A SLC22A5 DPYSL4 CEP68 STX4 ACSM3 MED28 YWHAB KCNMB3 C16orf89 SLC16A13 ZSCAN20 SUSD6 SOX4 CD276 SLC35A4 ARL11 TCEAL4 SEMA3G SLC26A6 GNG11 BMP3 RTL8C SH3RF3 SEMA5B CYRIA RGS5 CDKN2D DUSP5 STC1 ARHGAP31 ANGPT2 GJB5 XPR1 LDLRAP1 EMCN UXS1 ABTB1 DCBLD1 CNOT7 PDIA3 SPPL2A GRB10 FKBP1A TCEA2 PRXL2C PDP1 ADAM19 NEIL1 HYAL2 GFOD2 VSIG10 SMIM12 ABHD13 ACTR1A PLXNA2 LGALS8 FILIP1 TOR1A DYNC1LI1 PPP6C CALM1 A4GALT TMEM37 TTL TADA3 SPAG9 MECOM SSTR1 ABLIM2 SMAD1 EMP1 DIPK2B PPP2R1A YIPF1 MAP1LC3B PTDSS2 LIPA RBM24 AGRN NCKAP5 CX3CR1 ABL2 RARG FDX1 CLSTN3 SLC35D3 OTOGL TBCB FAS MYRFL SLC9A1 ZNF385D NTNG1 UBE2D1 GPX1 SERPINI1 STEAP2 C12orf76 GABRD CHRM3 BMERB1 G6PD OSTF1 SH3GLB1 NRARP PCDHB2 ERG28 IGFBP5 BCL2 C1GALT1C1 SYT11 SHKBP1 PAIP1 MYH9 NLRP1 TUBB6 PLEKHG1 CMTM8 EPAS1 MEF2C PREX1 EXOC6 CHAC1 PALMD ZDHHC13 RNF24 CDC42 MYOG NBPF11 RHOB ETV4 CHST1 PEA15 CHTF8 RNF38 PPP1R18 BEX3 PRKG1 INSIG2 HIPK2 CGA MANF RNASE6 TMEM204 SAMD10 CTDSPL WHR1 MAP2K3 CD6 IDNK QPCT CMTM6 MIDN EFR3B TNFRSF25 BTBD16 TSC22D4 CYB5R3 ENDOU NMI S100A11 TPM3 TUT1 SLC22A4 BTNL8 ATP6V1C1 USHBP1 FAM209B NIPA1 TRIM50 MAP4K2 ROCK2 SNX11 TTC13 MYO7B KCNF1 GIPC3 OCIAD1 YIPF4 SLC49A4 CD36 DGKD GNB1 GASK1B PPP1R11 ABHD17A AKIP1 PFDN6 IPO11 EPHX4 C5AR2 HLA-E STX10 PIK3IP1 IL12RB2 CCDC83 RXRA ARMCX3 LRFN4 PGM2L1 GPR143 PEX26 NPAS2 DOCK4 DTNBP1 ATG4A USB1 CCDC88C DEPP1 AQP1 S1PR1 TOR1B NES EIF1 SYNJ2 SLC4A11 SHISA6 SMYD2 TRIML1 DISC1 DNAJC3 MLF1 CIAO2B NPTX2 NDST1 MARCKS WBP2 ADCY4 TIRAP TRPV2 GET3 PRR29 STAB1 KCNMB4 C1orf54 DENND10 OPTN ZDHHC24 NOL4L SLC18B1 PPM1F SCHIP1 OR52N4 BAIAP2 CYSLTR1 BACE2 VPS53 RBFOX2 DUSP15 HEY2 CEMIP2 SPRY1 XPNPEP1 RND1 OCIAD2 STX6 PLEKHA1 TBXA2R HDGFL3 MARCKSL1 NOTCH1 EFNB2 ARHGDIA ANO10 HDAC5 SLC48A1 FBXO10 TMSB4X KIF5B RASIP1 ERP29 SMAGP NHERF2 DCHS1 MTMR12 FYN MYO1C SLC20A2 DGKE OIT3 NEK3 TMEM219 SLC16A3 GABARAPL2 EIF5A2 CSRP1 LTB GIPC1 ZBTB46 ABI1 LRRC28 SCAMP5 ARL2BP LOXHD1 ZSCAN10 PCDHGB4 ADGRG1 AIDA PDIA5 ZNF483 SOX17 RALY HIVEP2 RASGRP3 HNRNPA0 ARHGAP29 CTTN PXDN TNFAIP1 SPIN4 KL RAB31 ISOC2 MAP2K6 ELOVL1 CBL SOX13 MLLT6 NMRK1 C20orf202 RGS12 CASP12 ATP13A2 FAM219A LYSMD2 TIPE1 RAMACL EXOC3L2 CDK2AP1 CRMP1 ARID3A ATP6AP1 PGS1 GFOD1 PPP2R2A SOCS3 NEK6 PCDHGB1 RAB28 PDRG1 CDKN1A METTL4 CDA ZNF461 SARAF CD109 LGMN PSEN2 NREP RNF13 RCAN2 IGFBP4 CEP19 STX7 GRAP NR5A2 ATAT1 MSRB3 PARP4 FBLIM1 SLC26A8 CLN6 SERPINB6 RAC3 ACTRT3 LMBR1L NOX4 KITLG YRDC WASF1 ISLR2 ARPC3 OTUD1 APBB1 PLP2 NOD1 CAST PMEPA1 SKIDA1 AFDN TSPAN14 RAB35 JAG2 LY6G5C GJA1 WDFY1 TAF13 JUP KCNN2 RAMP2 NLRP12 DMTN FCRLB KRABD5 MGME1 PHC2 FKBP1C IL4R DLL4 SLC25A51 LRRC57 ICAM3 RAPGEF1 TUSC3 RNF145 ECSCR MFSD11 RASSF2 ID1 CTPS2 TP53INP2 ACTR3 PNMA8C AAMDC TSPAN13 TBC1D15 MTRF1L NPR3 PNP CARTPT ID3 KBTBD2 TCEAL7 ARPC5L TMEM45B MUL1 CORO7 INPP5A B3GALT4 PCDHA11 TSC22D1 TRIM35 PARVA GRAMD1C HOPX MANSC1 TPBG DUSP18 ZEB1 HNRNPA2B1 PLA2G4C TLR5 TRIOBP ATP6V0E2 ARRDC3 EGFL7 NAPSA RNF146 CLDN5 KDR TPH2 RAPGEF5 BCAR1 NAGK SULF2 PTPA HACD4 CAVIN3 LAMP2 RNF122 SNAP23 CD79B CDC42EP3 CALCRL EFNA1 TTYH3 OAZ2 SCN3B SOX18 PHOSPHO2 EDEM1 SCN9A TCEAL9 HLA-DMB CLEC1A TSPAN6 EPB41L4A ARHGEF12 CHST12 ENPP3 JAM2 GDPD5 CHST7 SERPINB8 THSD1 PICALM PPARGC1B ATXN7L3 KLHL20 MSL3 TVP23A IL32 SLC39A7 CCDC107 KIAA1671 TMEM233 FCMR UNC119B RNF144A UBE2I PECAM1 PCTP MICA MKNK1 TPD52L2 SEC11C TMC8 ERG LRRFIP1 TMEM9B SIN3B DUSP6 HBEGF ACTB LSS NPDC1 STIM2 ST6GALNAC1 HS6ST1 AP2M1 CH25H APH1A PPP1R13B OTULINL SDHAF2 SIRT6 INPP5K COL11A1 ARMC7 RNF149 TOR4A APLNR SEL1L3 ZNF580 ZBBX TGFBR2 BAK1 LMNB1 TSPAN18 SLC35B3 SNX3 SLFN12 SLC39A10 NPFFR2 NRP1 PDGFA BNIP2 PRKAA1 MAP1LC3B2 ANXA7 MYL6 SRGAP1 ARPC1A NIPSNAP3B PPARGC1A CEP126 HCLS1 PTHLH TAOK2 PPP1R16B IRAK2 KLHL2 TMEM50A MAX RNF14 TCN2 SNX18 MCAM PREX2 CLCN4 COMT HMGA2 APOLD1 GUK1 PPP2CB TNFSF10 IFNAR1 CHST15 KLHL36 ADAM32 CACHD1 GIMAP6 LRWD1 FAABTP SKAP1 RNASE1 KIF19 MOAP1 COL13A1 NIPAL2 KLK6 PCDH12 ITM2C ST6GALNAC4 KIAA1217 CA8 ARFIP1 ECT2L SPRED2 FAM107A NUDT14 FSCN1 SWAP70 MRI1 OR8A1 TLE5 TMEM109 POMT1 BTBD10 USP31 MLKL SLC75A1 BMP6 UBE2J1 SLC17A5 BCL6B HOXD1 CLTA TGM2 KIF3C PAFAH1B2 UCHL1 FEZ1 ORAI3 MAGI1 HMOX2 FAM163A TUBB2A IER3 LRP2BP MOB3C MYZAP RGL2 ITSN2 SEMA4C NT5E NEDD9 BCAP31 TMC6 CYSTM1 DUSP4 ST3GAL4 LMO2 MEF2A LRRK1 QKI GPR4 ENPP2 ROBO4 RASGRF2 RAP1GDS1 HIP1R SETBP1 CA2 DPYSL2 RAB13 RABGAP1 VAT1 ACER2 TMEM53 RNF125 MYLK PDGFB DDRGK1 SMS DIO3 DENND6A MVB12A MMD BRI3 ATP2B4 TWF2 UNC5B FANK1 PAFAH2 DHRS7 TEAD4 ELK3 ARHGAP23 TMEM255B PITPNC1 MAGED2 APH1B HMCN2 PPP1R8 ETS1 SOS1 AGPAT1 KIFC1 SEMA7A ZNF575 GPR85 PTPRT SV2B SLC60A1 MCTP2 ARL15 UBE2Q1 RBP1 CYP2S1 DNAL4 TNKS2 SAT1 TREX2 DDAH2 USF1 DNAJC7 CCDC50 ACOT9 BTN2A1 CFL1 ARVCF ABCG1 RENBP TMOD2 ANXA11 GALNT18 BAX PRR7 BCHE GIMAP8 CSTB KIF1B XKR8 IFIT3 UBE2A ARPC4 NOVA2 MAPRE2 SYT13 RIT1 TUBB2B RHOJ ATP8A1 TAL2 CMTM3 IL13RA2 S100A3 AP2A2 BRINP1 ARF3 MYO18A PARP14 HAPLN1 CYP1A1 ZDHHC2 TCF4 PRDM1 HOXA9 TOX2 PSAP MRC1 ICAM2 FBXO9 APOD TNFAIP2 PCDH1 ACVRL1 RAB2A KCTD10 PHGDH RHBDF2 ZSWIM6 UBE2G1 FRRS1L SELENOW CPNE5 MYO10 ARMCX6 SLC1A4 FAM167B SNX7 CDC37 CHMP1A IFNGR1 CDS2 PRRG1 SLC61A1 CRACR2B PLXND1 RNF166 AKAP12 C8orf58 CYB561A3 SCG3 DBN1 PEAK1 ABTB2 ARF5 SLFN5 ADAM15 FAM234B SIGIRR NLK PEX5 CBX2 MRFAP1 GRIN3A PRR5L PIK3CA NUDT3 PGAP6 FKBP9 PGM2 SIL1 CLDND1 MAPK11 PLCL1 ALDH7A1 BEX4 NUDT4 GNAI2 AFAP1L1 MTMR6 RB1 CSTF2T ARHGAP27 MATCAP2 AGFG2 PTTG1IP TCIM LEPROTL1 TRIM47 DEPTOR SPRING1 CDK5R1 LIMD2 MGST3 H1-8 HEXB ARPC5 SRI ULBP2 MRO FAM124B SLC66A1 MFAP3L F2RL3 TSPAN2 PLPP3 ASAH1 CD34 MYO1E MCF2L RNF41 MYOZ2 APMAP MYL12B PBXIP1 SLC35D2 TOR3A CDC42EP1 CHST3 RAPGEF3 SLC2A6 PGPEP1 CYYR1 PLCG1 PSAT1 CNPPD1 HINT1 UNC45B CDR2L PDAP1 ADM ATOX1 CCDC85C TSPAN9 KIF3B STXBP1 CLPP PRXL2A MYCT1 FURIN RAB2B PLEKHG5 RAB21 MAP4K3 TMOD3 ABI3 FABP4 SYT17 MCRIP1 FLOT2 RGS10 MGAT1 OASL ZMIZ2 ZDHHC7 HSPA12B ADCY1 CYRIB BORCS8 RDX CRIM1 NDUFA3 ATP8B1 TP53I3 TMCC1 TMED9 PFN2 DNAAF6 UBTD1 CXCR4 ZP2 SNN PRXL2B CEP131 GRPEL2 RELT TMSB10 PLA2G15 FOXK1 ZDHHC21 SZRD1 REG4 SERPINB3 GYPC GRK5 LIG4 ANP32A SORT1 FCN3

Column: 41556_2024_1403_MOESM3_ESM.xlsx-Suppl_Table_7-Unnamed_6
Genes (1965): CHST13 RGS9 RPS19 UMODL1 DHFR POSTN GPR132 ABCC2 PAK1 LGI1 FBLN5 SPAG17 ARHGAP22 RAB27B ABI3BP TMEM82 CNKSR1 KIF20B DNPH1 ODAM GALNT10 PHKA2 PRDM6 EPB41L1 CYB5R5 TENT5C SLC6A19 ST8SIA1 ADAMTSL3 DCX PRR15 CARD11 CNTNAP3 PIF1 KCNE4 GATA4 RGS4 UGT8 DPP4 LRRC1 CFAP300 COL1A1 SLC1A2 SPEG NEK8 TNNT3 IGFBP7 GOLT1A MIS18A PDE4DIP CKMT2 PRKCQ IKBKE FMO5 PRAM1 GADD45G CORO2A PCDH8 TIPE2 RAB11FIP1 B3GNT9 HOOK1 PLEKHH1 CD82 URAD NBPF26 SLC7A5 UNC5D VSIG10L ATIC CAMK2N1 GRIP1 GLB1L2 B4GALNT4 PCDH18 NT5DC3 LEF1 PTPN6 CFAP69 PYGO1 RPL36A ZC3H12B ADCY7 PDE5A PSTPIP2 ANGPT1 RPL22L1 RUNX1 MYO1F NPW CCDC80 CD44 NBPF14 INHBA EPCAM OTX2 PLEKHG3 ANXA4 SPICE1 CAD CD244 TMEM132C LZTS1 LRRN1 SLC4A8 RAB42 TMC3 ATP1A4 TFR2 LRRC2 GRK3 ADAMTSL1 MS4A3 CCN4 APOM PSRC1 CCDC68 KNDC1 ADAMTS15 CD300C GCGR PRSS8 GZMK ALOX15B NLRP2 ITIH1 PDE4A CERS4 C3AR1 TRIM17 PLA2G4A NUP205 PDE6A MGP MEIS3 CLCNKB STARD10 TFPI2 BIN2 AKR1B10 TLCD4 CASS4 NUAK2 NPHP4 CD4 USH1C PTK2B GLI1 AMPH ZNF214 VCAM1 F2 TWIST2 COL21A1 FBLN1 TCL1A SLC45A2 CGN RNF183 TOM1L1 CTPS1 MUC12 WDR72 SCN7A SACK1B STK26 TBL1Y APOA1 GMPR COL6A1 CD3D SHBG APOB PRODH2 HCK STAMBPL1 SLC23A1 HPX ZNF296 CDCA7 SPINK2 GAREM1 HMGCS2 IL17RB PIP5K1B GEM SYK LIG1 TMEM86B SP110 CDCA3 PARD6B GCAT H2BC15 CCDC102B BRCA2 ADAMTSL5 NUDT1 MYO3A ENO3 ODC1 TLR6 IRX6 MTFR2 WEE1 WT1 PDXDC1 RETREG1 MICAL2 GPR84 MATK KIF18A HAND2 DBH ST3GAL1 TMEM158 NFKBIZ AKR1D1 PRKCZ MOXD1 ECHDC2 LRRC74B TRABD2B SPAG5 MCOLN3 DSG2 HAAO SERPINA10 PKNOX2 TNNT1 SPIRE2 BLVRA TMEM215 SMOC1 SFMBT1 SMOC2 SLC30A10 PLA2G2A AVPI1 SPMIP5 PLPP5 HNF1B APLP1 SERPINA1 PCNT CMTM5 HDDC2 CNN1 SMAD3 FABP1 CTSE SIDT2 NTS CFAP210 LYZ TMPRSS4 HPDL NHLH2 TBX5 SH3RF2 PLCB1 SYNDIG1 GCKR KYNU TC2N CTH ART5 OBSL1 ACIN1 CNTN4 KCNIP4 RAET1G EGR1 KHDC4 INSRR RAB17 UAP1 GUCY2C ERRFI1 PLTP SLC5A11 SLC47A1 PLAT ZNF273 MST1 MYB COL4A6 FBXO17 IL6 RBM27 MROH9 CACNB2 RBP4 GALT PARM1 LGALS2 STK17B CTXND1 FRZB PRSS2 AURKB TGFBI MCRIP2 EPO EPB41 FGFR4 MEP1A EMP3 PRMT3 KLF15 CEBPA SLC7A8 POMC PRKCD IRS1 ACTG2 IMPA2 CPED1 NNMT HRG CNTN6 C11orf68 MYO5B IL11RA MR1 MAP3K9 GUCY1B1 CFH NOTCH2NLB HSPA12A KLB LRP1B KLHL10 LRRC9 EBF4 EPHX2 GPRC5C SST COX4I2 SVOP GXYLT2 TSPYL2 CRYM TAGAP SLC12A8 ARL9 TCEA3 SOAT2 TMT1B FIBIN REN ADAMTS8 COLEC10 SYNE1 FOXP4 RSPO3 TRAPPC12 FOXH1 FZD5 ACSL5 GPRC5A BMPR1B GPX2 EXOSC5 TMEM176A MUC16 SYNE3 FAM20C H2AJ ZG16 TINAG CKM SHH ARAP2 GADD45B NXPH2 SPOCK1 CREB5 EPPK1 CYP2A6 FRAS1 DPYSL5 KIAA0930 MT1M RASEF SCGN PROM1 EGR2 CYTL1 SLC27A2 C1orf210 TENM4 CXCL12 FST ISM2 TEC RGS18 PDPN ANKMY2 GNAL EXT1 CDH7 CARD16 MTHFD2 GARNL3 CCDC141 TAGLN CXCL6 RECQL4 CCDC66 ASIC4 MBNL3 HMMR POTEF F5 GRPR CXCL1 PCOLCE LIX1 TERT SPINT1 NSG1 PPIF PNMA3 DUS3L S100A9 MEST RBP3 CPA1 FAIM2 NFE2 APELA CNIH3 ACP3 BCL6 TJP3 CKB DOCK2 CIP2A GPR183 S1PR3 VWCE SFXN2 VEGFA RANBP3L ATP1B2 LRRN4 SNED1 PTCH2 AGAP2 TAF4B PLCE1 MATN2 FBN1 IGSF1 CPN1 CPNE4 NCAPH LGR5 BHMT2 NR1H3 SLC29A1 TTC39B RRAD FAM227A OCA2 SEMA3A GPR20 CHRM2 TEKT3 NCAM2 C1QTNF12 MED13L SMIM38 VSTM4 PPP1R14A KRT19 ST8SIA6 DLK2 SLC25A18 MCF2L2 A1CF LOX FLRT3 TMEM198 ASRGL1 CCDC171 DMD FLVCR1 SDK2 CISH ESRRG NFIL3 PAMR1 CPVL FOXO3 AASS UGT3A1 BMPER CYTIP LRP1 DPYS SHANK2 PAG1 TRPC3 IRAG2 TAOK3 CALHM2 DMKN RSPO2 MALRD1 MNMIP1 RPS6KA1 HMGN2 LCP1 RASL12 TM6SF2 N4BP2L1 ANKLE1 KLF9 GYPE TRAF3IP3 SIK1 SYPL2 CDC25C FBF1 BNC2 WDR43 ADGRA3 COPZ2 SYNGR3 CMBL CCR1 NECAB3 POU6F2 RND3 KCP PER1 REXO5 IGSF10 PTGIS PABPC1 HUNK KEL IHH C22orf15 TMA16 PKDCC TMPRSS2 IMPDH2 ING1 FOXA3 PROC LRFN5 IL33R LAIR1 CA4 ADRA2A ERI1 SPINK4 TCL1B GFI1B ADSS1 FBLN2 LPO NQO2 ZMYM3 IL2RG RBM47 VASN TUB RDH10 IL1B FYB1 CBS NMT2 TRPM2 CFTR SLC38A5 KCNK1 CLDN10 SPECC1 IGSF9 DAAM2 KIF22 CYP4X1 SAMSN1 ASS1 PGBD5 SMPDL3B CEBPB ADAMTS18 FTCD NDNF EDA2R NKG7 HOXD10 ACOT2 IL2RB CHPF DSCAM CLDN4 RBM41 HAVCR1 MRPL14 GCNT1 DHX35 KIF7 MFAP4 SOST EVX1 STXBP5 OLFM4 VAT1L SP5 GCNT4 TCF21 RPH3A LGALS3 CLDN19 TPST1 SALL3 SYT2 RHEX ZNF578 AGTR2 USH2A GFRA1 MYC TENT4A EPB41L4B SPON2 CCDC138 RALYL ROR2 SLC22A8 SLC39A4 CCKBR DDR1 CFAP221 CYB5R2 KLHL23 ST6GALNAC5 SPINT2 FSTL3 HOXB13 C3orf80 GIPR SP7 EPS8L2 EID3 TNNI1 WDR90 AFP TMEM184A ACOT4 AGT GJB2 SLC35D1 PTGS1 ARL4D HNF4A EPHA1 H4C3 RASGEF1B NEBL ZFTRAF1 TNFAIP3 VSTM2A FGF19 MCM5 PAPPA TCN1 CHI3L1 NCCRP1 UPK3A TAFA4 SCD5 ESPN GATA5 RAB20 FGFR3 NCF4 WFDC3 PITX2 HABP2 GNAO1 ENPP7 SLC7A9 MASP2 CFAP161 LIF ENTPD3 BTK AMN SLC22A3 CCR3 APOC1 ANKS4B ZNF90 NHERF4 DUSP10 GLDC PRKAA2 TFRC THSD4 TSACC ADAMTS14 OAS1 ATG2A GSTA3 CD300A EFS SLC5A9 RAB37 NCKAP1L ABCC6 PLAAT5 CCHCR1 UCP2 GPC4 COLEC11 DDR2 CCL4 CTSG TBC1D3L COL26A1 SPOCK3 KMT2A SLC13A5 AJM1 DNM1 NEK2 SARDH IKZF1 NTF3 RASL11A PLSCR5 RYR2 NTRK3 EMILIN3 EDNRA AKR1C3 CNTN5 SPRY2 TTLL7 PYGL MSR1 NR2C2AP SDC2 COL3A1 MOGAT3 MAL2 PDGFRB SLC33A2 GAMT USP1 C3 TRDN CORO1A TMSB4Y SLC22A7 COL14A1 BZW2 MYL3 ELMO1 KNG1 MAP3K8 PCDH7 MACROH2A2 MNS1 SERPINC1 AFF2 TROAP LSAMP ZFP42 GLA GFI1 DLG3 RBP2 MACROD1 PTGIR PTH1R KCNQ5 CTNND2 FTL MDK PKP2 CENPM AIRE FITM1 UBA7 SMARCD3 FNDC5 ZNF19 LAMC3 SNAI2 IL1R1 DACT3 EPS8 NFATC2 BAMBI EPHA4 FBXO44 SORL1 GDF10 CEP72 TRPC7 APOBEC3C ACKR1 SLC18A2 HS3ST3B1 CYSLTR2 SYN1 MRPS26 ANTXR1 AK4 AP1M2 PGM1 ERVH48-1 SPTSSB PLEKHA4 RELN SEMA4B TSHZ2 EFHC2 ECM2 ADGRE2 C21orf58 CHD2 SLC4A3 EEF1D CPA4 LIN28A SDC1 PIM2 CCL4L2 SCML4 CENPA CSF1 LGALS14 EGR3 NPTX1 PLA2G5 GSDMB SH3GL3 JADE2 CEP70 COBL THPO LPAR2 NPC1L1 APOH CENPE CCDC125 MCM2 PRIM1 BTAF1 PDE3A FREM2 PAH ELOVL3 CD101 DDX27 IBSP JDP2 ARSL MSI1 CENPV HNMT HLA-DPB1 PRLR ZYG11A CCDC33 NADK2 TAC3 SORD SHMT1 TESK2 SLC22A6 ACADS CHDH ITGA7 SELENBP1 RASSF7 CDH6 ZNF181 RPS6KA6 UBN1 KDELR3 HEYL FAH LURAP1L RHCG POLE PFKFB4 SGK1 HOXB2 GRK4 GREM1 KIF21A SHROOM3 PDZRN4 MELTF APOBEC3F PDE1C PLEKHA7 ARID5B ABCA2 TENM3 SEPTIN4 APOA2 TOGARAM2 AMOT EFEMP1 ATP8B4 COL27A1 ZNF83 NOTCH2 CLDN23 TMSB15A EPHA6 SHD CD52 NFIX NIF3L1 CDKN1C B4GALNT2 FHOD3 DNMT3L FMO1 NABP1 CCND3 GLYATL1 BACE1 COL22A1 BRDT KIF20A ADAMTS2 GLP1R GAD1 NAALAD2 IL10RA THBS1 DMRT1 ADAMTS19 SMIM1 CD53 SLC9C1 ABCC3 CFI SEZ6L2 NOX5 UNC13C BEST1 PHF24 TMEM141 TNFRSF9 IRS2 ITGAL DNAH2 COL6A6 RAB7B ERVMER34-1 DAB1 YTHDC2 KNTC1 KLF5 CLMB BIRC7 FRK OVOL2 CNTFR ZNF600 SCNN1A ARHGAP42 ATP2B1 CDK6 S1PR5 COA7 SVEP1 KIF26B NCOA7 PDE8B GALNT6 DOK5 PTPRH FBXO2 RGS2 TNNT2 GFPT2 LIPC ZNF724 KLHL14 ZNF708 SLC10A1 ANKZF1 DKC1 DEGS2 TTN ABCB5 KCNE5 H3C2 GRB7 CDT1 APOBEC3G GLIPR1 CTNNA2 GPBAR1 GGT1 MYL7 RASD1 FZD2 RHOH SLC44A3 CDH1 CHRD RNF150 GAL3ST4 ANKRD33B EPS8L3 CNTNAP2 GPR162 TNC GLI2 FANCB XRCC2 MT1E SUSD3 APOE MT2A QPRT ACADSB CDC50B DQX1 RGN CXCL5 PRSS21 ESYT3 HNF4G CELSR3 PTGFR PRRX1 FOXS1 GALNT17 CDCA7L SCN4B OXER1 VSNL1 OVOL1 PPP1R3C MYCN PTPN7 PRR16 SPI1 EDARADD DOK6 DDIT4 FN1 C11orf24 CST1 OXT HGF ANKRD1 GSTA2 PDGFRA SULF1 FBXO41 CA5A COL2A1 FOLR1 CRYBG2 FGG TMT1A COQ8A RERG ZNF16 ADAMTS12 TSPAN32 COL16A1 TOX3 C1S ZNF395 IQSEC3 MRC2 C13orf42 MMP28 CELF2 SERPINB5 ISLR GPNMB PRELID2 TMEM39A ACY3 CCL3 TFEC EGFLAM HEATR1 NCAM1 NRG2 SNX22 POU4F1 ACTA2 TNNC1 ANKDD1B SDK1 ENPEP ALPK2 ADCY5 HJURP MME CFAP44 ZIC2 MLXIPL GABRB1 DLGAP5 NR6A1 PLCH1 ABCA8 LOXL4 ZNF385C GAS6 HAND1 MBOAT1 WDFY2 ZNF239 LGI4 GOLGA8B RNASET2 GBP7 KIF2C KCNJ8 FBN3 ANO9 FRG2C THNSL2 SPSB1 TCEANC SCARA5 PLA2G7 CCDC183 ID4 TBC1D2 NPNT ASIC1 STXBP6 GDPD2 LUM FLRT2 PLA2G4F ZNF692 CFAP47 CSF3R DNHD1 DENND2C CNTNAP4 PODN OBSCN RABL6 CACNA2D2 ELF3 SACK1F RUNX1T1 PIERCE1 PRRG4 NUPR1 EFHD1 COL5A1 ARHGAP8 PKP3 PMM1 CFAP20DC PKHD1 HYDIN MPZL2 DNAJC22 CSDC2 ISL1 MAOB COL19A1 XBP1 CES4A PPP1R12B AMDHD1 NCAPG CROT ANOS1 CDCA5 LIMD1 CDH11 SACK1E TRIM14 PHKG2 SLIT3 ERBB4 F2RL2 AXL UQCC3 RAB11FIP4 SCARA3 NFXL1 TNIK INMT TMEM163 RPS6KA5 KRI1 ACAN CCNA2 SERPINE2 HSD17B4 SULT1C2 RANBP1 GYG2 GCC2 FAM13A FREM1 ARHGEF10L PCDH9 LGALS3BP CEBPD CPN2 SOWAHB GGT5 SLC67A1 DCBLD2 CST3 PDZK1 SLCO2A1 LPIN1 C6orf141 UNC5C CRB3 SLITRK6 TNFRSF12A CRYAB TWIST1 SBSPON CHL1 ABO LOXL3 TMEM207 FANCM SEMA4D TTR KCNJ13 CHRDL2 P4HA1 PSTPIP1 PCBP3 TNFRSF13C FGA MAPK10 GALNT13 CTSH PACSIN3 SOSTDC1 MSX2 CHST9 SLC2A5 FZD7 BAIAP2L1 ZNF703 DTL ANKS3 PSKH2 MCM10 ARHGEF4 DDIT3 DHDH PLEKHF1 GNLY ADGRL1 ARHGAP32 AADAT LAD1 ALPL PENK ALDH1A1 VRTN GAB3 PCYT1B SYCP3 B4GALT4 FANCA COL5A3 ITPR2 CLSTN2 PDE1A ACSS3 MAST2 P2RX6 KANK4 IGSF3 SLC1A3 TMEM92 DENND1A IYD CXCL8 SPSB4 WWC1 GJB1 CARD9 CDH10 SIRAL2 GRAP2 GFRA2 MTARC2 GINS2 RBM15 TREM2 TXNRD3 TMIE CEACAM16 TSPOAP1 GAL ONECUT2 UGT3A2 LAMB3 BHMT PTPN13 CADPS FGL1 ACSF2 SMTNL2 NFKBID RHBG VENTX FOXA2 TMEM119 TRANK1 VSIG4 ADK PTTG1 PRCD CENPF IL15 CDX2 GLYATL2 CRABP2 GNRH2 MGST1 RAB3B UNC93A EPHA7 PLEKHH2 HPN CYP4Z1 LCN15 ZRANB3 PHLDA3 NKAIN4 NTM ALCAM ITGA2B ITGB8 ASGR2 NXF3 MTARC1 MAF SFRP1 KCNN4 CCRL2 ATP6V1C2 GOLGA8A SNCAIP ABAT KLF1 LILRB2 PLPPR1 EDNRB CLDN3 DIO1 HRC CCDC69 ESRP1 SAMD4A PRELP TGFBR1 MGAT3 CFAP91 CEP295 SLC39A5 ANXA9 PSMB8 HDHD3 APOC3 RHOU MIS18BP1 CRYGD EGFL6 WFDC2 NR2C1 GPD1 KCNAB3 GCSAML COL7A1 BCR MYH14 NTRK2 SULT1B1 GLYCTK CMIP AKR1B15 PABPC4 SAMD11 MVB12B NOS1AP CENPU P2RX5 ITPKC TYRP1 TNNI3 GUCY1A1 LARP6 NAF1 LAG3 PTPRF PYCR1 CAMSAP3 PRSS35 DPP10 BCL11A TNFSF15 ANK2 OSR1 SLC28A3 TSR1 CCL3L3 CCNE1 CHAF1A LRP2 ARHGAP15 ZNF165 MAMDC4 TRRAP F7 HFM1 TCERG1 CELF4 CACNG4 DEPDC1B TYROBP CCL21 SLN DIDO1 TLR9 GEMIN4 FANCD2 C1R SULT1A1 CELA2A CPSF4 MTCP1 SAPCD2 XPO4 PITX1 SYNGR1 DENND1C TFF1 ASPG PPFIBP2 S100A14 F3 ANKRD18B CLEC10A CDC6 PHYHD1 HELLS SLC6A13 CCL26 TUFT1 LRRC7 HAS2 ESPL1 SELPLG GAPT FOXB1 REV3L SLC39A2 AHSG VCAN CHD9 PDZRN3 PRKCB BICC1 CDH3 HDC FCGR2C DACT2 CYGB CAMK2A SERPINE1 STAR EME1 SEMA3B CCDC163 DCN LRP4 FHAD1 SPN CADPS2 MT1F TUBAL3 HELB BDH1 ARL17A LEAP2 COL9A2 REEP1 HSPB6 SLIT2 NT5DC2 DOCK7 CBR1 RALGPS2 DSEL KIF5A PIM1 HP TMEM164 PMEL AMBN CENPH RGS13 ANKS6 MS4A15 SMLR1 SKA3 PHLDB3 ABCA7 SFRP2 STRA6 SLC51B PCLO ADAMTS13 TRIM45 MYOF RAMP1 WASF3 PTK6 BDKRB1 APOA4 GRID2 NR0B1 AIF1 TM4SF5 PLPP4 TMEM120A MLC1 PLEKHA5 DPP7 ZAP70 LITAF PTPRZ1 DLK1 SLC38A3 REEP6 NFATC4 GPC6 ACHE HHIP AHI1 DNAJC6 DTNB SESN3 TFDP2 SLC17A3 NLRP7 TEX11 TENT5A GSTA1 AFF3 COL4A5 OCLN BFSP2 PCOLCE2 SPTLC3 DKK1 BTN1A1 CRISPLD2 BEX5 TRPS1 SASH3 FAM151A GP6 DES NCR1 ADGRG5 SERPINA6 MMP17 MYBPC2 KRT23 AEN XPNPEP2 CD72 OSBPL6 TBL1X BRCA1 IGF1 ART3 SERPINF1 RAD54L PLEK GAL3ST1 RASL11B NCR3 DOT1L PABPC1L SLC44A4 ADAMTS20 ING5 NEXN MAP1A PTPN3 MYLK3 PATJ RIPOR3 FGF23 ARHGAP30 SLC25A23 ACVR1B MARVELD2 KCNH2 NELL2 FKBP11 CXCL2 ABCC4 DIO2 RAB25 UBXN11 FAM110B GLP2R ZP3 TGFB3 GPC3 CACNA2D3 MYBL2 TBX20 PLEKHG4B SFRP5 CSMD3 VWA5B1 RASSF6 PRICKLE2 ITGB6 LRRC4C SGCG ALDH1L1 RGL3 TULP2 OR51M1 OLFML2B SULT1E1 CRYBB1 AMHR2 SP8 COL6A2 FGFR2 EGFR WNT11 TEX15 ZNF385A CST11 DGLUCY RPL18A GATM JAML APOL6 FBXO6 RFNG MXRA8 SLC5A3 RAB3C CXCL14 AOX1 ZNF550 RHAG P2RX1 SERPINF2 BMPR1A MVP APOBEC3B NAAA ADRB3 CSF1R BDNF HAGHL ESRP2 SEMA4G WDFY4 CYFIP2 PTN PROZ PIK3R5 LAMA1 SLCO2B1 SHISAL2A TRPV4 SYT4 FAM47E PTPRN CUX1 AMIGO2 ACOX2 ZNF3 GDF3 ELL2 VTN TOPORS C16orf54 SLC37A4 CREB3L1 MAT1A IGDCC4 NBPF6 FAAH SLC19A3 MYL10 GYPB CCDC3 PLEKHG6 SLC2A2 CLMN NKPD1 TRPC4 BCL3 ACTC1 DDC SIGLEC10 ALDH2 TDRD9 MTTP TF CACNA1H GREB1L PRRX2 TEAD3 PLEKHA6 MT1X UBE2C AKAP1 GATA6 ARHGAP10 ADAMTS16 TDO2 G0S2 DCAF5 SLFN14 ZNF473 PTPRJ TUBB4A ZNF100 SLC7A2 SPOPL MS4A10 S100A13 PPL MBP BMP7 PCDH19 APOBR TTLL4 ZBTB16 NPPB BCO2 CD33 CDK5RAP3 SLC34A3 CLMP CLDN18 FGF7 AGPAT2 KCNJ16 DNALI1 DUSP2 ART4 LRAT NTN4 OLFML3 PDE10A GFRA3 GSTM4 F10 COCH MITF LINGO2 LOXL1 LHX1 ETV2 FGB FAM163B MKI67 FYB2 ARHGAP33 LIMS2 GCNT3 NRCAM KDF1 VIL1 HPD IL11 PKMYT1 USP36 FUT8 RGS16 ZFP36L1 AMBP PROK1 F2RL1 MYO3B PANX2 TAF9B PID1 CFP SOX9 SHISAL1 KLHL13 TMEM200B CAPN13 TRIM4 PLA2G12B ASPA FLNC NPY KIF12 USP2 WFIKKN1 ASIP ERBB3 TMPRSS6 COL1A2 TTF2 MLIP KAZN LST1 AP1G2 PEG10 NBPF4 ACAP1 PF4 GPR83 UGT2B11 GAS7 DGKB LTBP3 PTGES MYRF CACNA2D1 GSTM5 TTC7A ADCY10 IRF8 FMOD NOP2 CADM1 CTSV ALK MCM7 CLU CXCL3 NOG JAKMIP2 TRIML2 KIAA1958 SOCS1 ATAD5 AGMAT C3orf52 EXPH5 DPPA3 MAST3 SEMA5A DGAT2 PRODH SLC22A16 TREML2 GCHFR KRTCAP3 AKAP19 ASPM SLC6A6 PRTG SUSD2 CPZ CNNM2 CHRNA3 SMO KCNK17 NFKB1 RSPH14 DLG5 ANO4 CCDC152 COL6A3 WNT2B GABRA1 PTGER2 ANKRD24 SMIM24 ALDH6A1 ARSI SCUBE2 EPHB3 MAPKAPK3 LHFPL3 GSE1 AGTR1 OTC ZFR2 PLAAT4 RET EXO1 PLAC8 CIMAP1B DUSP9 GPHA2 SLC6A8 SPON1 SERPINA4 DNAH8 EMILIN2 CBFA2T3 SHISA9 HTR7 KRT18 DNAH11 GRIA3 BMP5 ADAM33 NRXN3 TMEM144 PXYLP1 TNFAIP8 TLN2 SETD6 ALOX5 P2RY4 MXD3 DCXR IFITM1 IGFBP6 NR4A2 CREB3L3 SPTB DIAPH3 TMEM220 NR4A3 FGD3 KIF5C ATP13A4 PDE9A EPSTI1 SDC4 GPR153 KRT8 ADGRD1 GPRIN2 CRB2 NR1I3 FGFBP1 GRB14 PLCD3 PAICS CHI3L2 TTLL6
